Gene lists read by software from the paper's tables and supplementary files (Rummagene). Names were converted to human gene symbols, whatever the organism studied; row order is not kept.

Genes (60): AGRN, APOC2, APOE, ARHGAP23, BAHCC1, BHLHA15, CABLES1, CAPN11, CAV1, CBX2, COBLL1, DNM1, EFNB2, EGFL7, EPDR1, ESPNL, FABP5, FAM81B, GPT2, H1-3, HERC6, HOXB6, IGLL1, IGLL5, ISG15, JCHAIN, JUP, KIAA1549, LAMA5, LAPTM4B, LGALS3BP, LRP5, LRRTM2, MAPK12, MDK, MMRN1, NTRK1, OAS2, PACSIN3, PALD1, PYCR1, RSPO3, SDC1, SERPINE1, SERPINE2, SOX4, SPATS2L, STAP1, STON2, TCEAL9, TFPI, TIMM10, TIMP3, TNFRSF17, TXNDC5, UCHL1, USP18, WASF1, WNT11, ZNF684
Column: msystems.01385-23-s0001.xlsx-Table_S2-Unnamed_18

Paper: PMC11237560
